Source: Rummagene, which extracts columns of genes from supplementary tables. Genes are given as human symbols even where the study used another organism, and not in the table's order.

Genes (347): AAR2, ACIN1, AFF2, AHNAK, AHNAK2, AKAP17A, AKAP8L, AQR, ARB2A, ARL6IP4, BCAS2, BRDT, BUD31, C1QBP, C9orf78, CACTIN, CCAR2, CD2BP2, CDC40, CDC5L, CDK12, CDK13, CELF1, CELF2, CELF3, CHERP, CIRBP, CIRSR, CLASRP, CLK1, CLK2, CLK3, CLK4, CLNS1A, CLP1, COIL, CPSF1, CPSF4, CPSF7, CRNKL1, CSTF1, CSTF2, CSTF2T, CSTF3, CTNNBL1, CWC25, CWF19L1, DAZAP1, DBR1, DCPS, DDX1, DDX17, DDX23, DDX39A, DDX41, DDX42, DDX46, DHX15, DHX16, DHX35, DHX38, DHX8, DHX9, DNAJC8, DYRK1A, ECD, EIF4A3, ELAVL1, ELAVL2, ELAVL4, ERN1, ESRP1, FASTK, FIP1L1, FMR1, FUS, FXR1, FXR2, GCFC2, GEMIN2, GEMIN4, GEMIN6, GEMIN7, GEMIN8, GPATCH1, GPKOW, GRSF1, GTF2F1, GTF2F2, HABP4, HNRNPA0, HNRNPA1, HNRNPA2B1, HNRNPA3, HNRNPC, HNRNPD, HNRNPF, HNRNPH1, HNRNPH3, HNRNPK, HNRNPL, HNRNPM, HNRNPR, HNRNPU, HNRNPUL1, HTATSF1, IK, IVNS1ABP, JMJD6, KDM1A, KHDC4, KHDRBS1, KHDRBS2, KHDRBS3, KHSRP, LARP7, LGALS3, LSM1, LSM2, LSM3, LSM4, LSM5, LSM6, LSM7, LSM8, LUC7L, LUC7L3, MAGOHB, MBNL1, MBNL2, MBNL3, METTL3, METTL4, MFAP1, MPHOSPH10, MTREX, MYOD1, NCBP1, NCBP2, NOL3, NONO, NOVA1, NOVA2, NUCLEOLIN, NUDT21, NUP98, PABPC1, PABPN1, PAPOLA, PCBP1, PCBP2, PCBP4, PCF11, PIK3R1, PNN, POLR2A, POLR2B, POLR2C, POLR2D, POLR2E, POLR2F, POLR2G, POLR2H, POLR2I, POLR2J, POLR2K, POLR2L, PPARGC1A, PPIE, PPIG, PPIH, PPP1R8, PPP2CA, PPP2R1A, PPP4R2, PPWD1, PQBP1, PRCC, PRDX6, PRMT5, PRMT7, PRP4K, PRPF18, PRPF19, PRPF3, PRPF31, PRPF38B, PRPF39, PRPF4, PRPF40A, PRPF6, PRPF8, PRX, PSIP1, PSPC1, PTBP1, PTBP2, PTBP3, PUF60, QKI, RALY, RAVER2, RBFOX1, RBFOX2, RBM10, RBM12, RBM12B, RBM15, RBM15B, RBM17, RBM19, RBM22, RBM23, RBM25, RBM28, RBM3, RBM38, RBM39, RBM41, RBM42, RBM4B, RBM5, RBM6, RBM7, RBM8A, RBMX2, RBMXL2, REST, RNF113A, RNPS1, RRAGC, RRP1B, RSRC1, RTCB, RTRAF, SAP18, SART1, SART3, SCAF11, SETX, SF1, SF3A1, SF3A2, SF3A3, SF3B1, SF3B2, SF3B3, SF3B4, SF3B5, SFPQ, SFSWAP, SLC38A2, SMNDC1, SMU1, SNIP1, SNRNP25, SNRNP27, SNRNP35, SNRNP40, SNRNP70, SNRPA, SNRPA1, SNRPB, SNRPB2, SNRPC, SNRPD1, SNRPD2, SNRPD3, SNRPE, SNRPF, SNRPG, SNU13, SNUPN, SNW1, SON, SPEN, SREK1, SREK1IP1, SRPK1, SRPK2, SRPK3, SRRM1, SRRM2, SRRT, SRSF1, SRSF10, SRSF11, SRSF3, SRSF4, SRSF5, SRSF6, SRSF7, SRSF8, STRAP, SUGP1, SUGP2, SUPT6H, SYF2, SYMPK, SYNCRIP, TAF15, TARDBP, TCERG1, TFIP11, TGS1, THOC1, THOC2, THOC5, THOC6, THOC7, THRAP3, TIA1, TMBIM6, TRA2A, TRA2B, TSEN2, TSEN34, TSLIG2, TTF2, TXNL4A, TXNL4B, U2AF1, U2AF2, U2SURP, UBL5, UPF3B, USB1, USP39, USP4, USP49, WBP11, WBP4, WDR77, WT1, WTAP, XAB2, YBX1, YJU2, YJU2B, YTHDC1, ZBTB7A, ZC3H13, ZCCHC8, ZMAT5, ZNF638, ZPR1, ZRSR2
Column: CAS-113-3330-s001.xls-Supplementary_materials_S-2-Supplementary_material_S-2_splicing-related_DEGs; CAS-113-3330-s001.xls-Supplementary_materials_S-2-Unnamed_9
Caption: Source websites, numbers of samples, and platforms of each cohort are summarized in Tables **S1–S8**  Tables S1–S8  Click here for additional data file

Genes (195): AAR2, AFF2, AHNAK, AHNAK2, AKAP17A, AKAP8L, ARB2A, ARL6IP4, BUD31, CACTIN, CDK13, CELF2, CHERP, CIRBP, CLASRP, CLK1, CLK2, CLK3, CLNS1A, CLP1, CPSF4, CSTF1, CSTF2, CSTF3, CTNNBL1, CWF19L1, DAZAP1, DDX39A, DDX41, DHX35, DHX8, DHX9, DYRK1A, ECD, EIF4A3, ELAVL1, ELAVL4, FIP1L1, FMR1, FUS, FXR1, GEMIN6, GEMIN7, GEMIN8, GPKOW, GTF2F2, HNRNPA1, HNRNPA2B1, HNRNPC, HNRNPD, HNRNPH1, HNRNPK, HNRNPL, HNRNPU, IK, JMJD6, KDM1A, KHDC4, KHDRBS2, KHDRBS3, KHSRP, LARP7, LGALS3, LSM2, LSM4, LSM5, LSM7, LSM8, LUC7L, MAGOHB, MBNL1, MBNL3, METTL3, MFAP1, MPHOSPH10, MTREX, NCBP1, NCBP2, NONO, NOVA1, NUCLEOLIN, NUDT21, NUP98, PABPC1, PABPN1, PCBP2, PCBP4, PCF11, PIK3R1, PNN, POLR2C, POLR2D, POLR2E, POLR2F, POLR2G, POLR2H, POLR2I, POLR2J, POLR2K, PPARGC1A, PPIH, PPP1R8, PQBP1, PRDX6, PRMT7, PRP4K, PRPF18, PRPF19, PRPF3, PRPF31, PRPF39, PRPF4, PRPF40A, PRPF6, PSPC1, PTBP1, PTBP2, PTBP3, PUF60, QKI, RALY, RBM12, RBM12B, RBM15, RBM15B, RBM19, RBM23, RBM28, RBM39, RBM42, RBMX2, RNF113A, RNPS1, RRP1B, RTCB, SAP18, SART1, SART3, SF1, SF3A2, SF3B1, SF3B2, SF3B3, SFPQ, SLC38A2, SMNDC1, SMU1, SNRNP70, SNRPA, SNRPA1, SNRPB, SNRPB2, SNRPC, SNRPD1, SNRPD2, SNRPD3, SNRPE, SNRPF, SNRPG, SON, SRPK1, SRPK2, SRRT, SRSF3, SRSF5, SRSF7, STRAP, SUGP2, SYF2, SYMPK, SYNCRIP, TARDBP, TCERG1, TFIP11, TGS1, THOC2, THOC5, THOC6, TIA1, TMBIM6, TRA2A, TRA2B, TSEN34, TSLIG2, TTF2, U2AF2, U2SURP, UPF3B, USP39, WDR77, XAB2, ZBTB7A, ZC3H13, ZPR1, ZRSR2
Column: CAS-113-3330-s001.xls-Supplementary_materials_S-3-Supplementary_material_S-3_Univariable_analysis_for_OS_in_the_TCGA_cohort
Caption: Source websites, numbers of samples, and platforms of each cohort are summarized in Tables **S1–S8**  Tables S1–S8  Click here for additional data file

Genes (11): AKAP8L, DHX9, GLB1, HNRNPA0, HTT, LBR, PMP2, PRPF40A, RNF43, SFPQ, TMPO
Column: CAS-113-3330-s001.xls-Supplementary_materials_S-5-Unnamed_1
Caption: Source websites, numbers of samples, and platforms of each cohort are summarized in Tables **S1–S8**  Tables S1–S8  Click here for additional data file

Paper: PMC9530871
